Source: Rummagene, which extracts columns of genes from supplementary tables. Genes are given as human symbols even where the study used another organism, and not in the table's order.

Genes (10): METTL3 METTL14 YTHDF2 YTHDC2 ALKBH5 RBM15 FTO YTHDC1 YTHDF3 YTHDF1
Column: 12935_2024_Article_3360.nxml-Table_3-Gene

Genes (15): TARDBP YTHDF1 FBL SRSF3 DDX54 MBNL2 ZNF184 SRSF1 NOP58 U2AF2 PTBP1 TAF15 EIF4A3 YTHDC1 FUS
Column: 12935_2024_Article_3360.nxml-Table_4-RBP

Paper: PMC11149289
